Paper: PMC9693117
Source: Rummagene, which extracts columns of genes from supplementary tables. Genes are given as human symbols even where the study used another organism, and not in the table's order.

Column: life-12-01723.pdf-0-Unnamed_0
Genes (5): EYA1, HOXA2, SALL1, TBX1, TCOF1
